Paper: PMC2801700
Gene lists read by software from the paper's tables and supplementary files (Rummagene). Names were converted to human gene symbols, whatever the organism studied; row order is not kept.

Column: 1471-2164-10-596.nxml--Unnamed_4
Caption: Additional File 2 for details. The target genes with predicted PPRE were 18 (Table **3**)  Table of MDEG with predicted Peroxisome Proliferator Response ElementGene SymbolACADVLG0S2ELOVL3TXNIPSLC25A42ACSL3CREB3L3LPCAT3HMGCS2FABP1CCND1CPT1B
Genes (12): CCND1, ACSL3, ACADVL, FABP1, TXNIP, CPT1B, CREB3L3, LPCAT3, SLC25A42, ELOVL3, G0S2, HMGCS2
